Paper: PMC3547520
Gene lists read by software from the paper's tables and supplementary files (Rummagene). Names were converted to human gene symbols, whatever the organism studied; row order is not kept.

Column: TOVJ-6-173.nxml--ENSembl_ID
Caption: **1**  Literature Curated Interactions. List of Interactions Found for the HPV E2 Proteins in the VirHostNet, virusMINT and PubMed DatabasesAP3D1BRCA1BRD4BTBD1BTBD2C1QBPCASP8CCHCR1CDC20CEBPACEBPBCFLARCPSF4CREBBPCUL3DDX11EIF6EP300EP400FZR1GNB2L1GPS2GTF2BHoxC9KAT2BKDM5CKIF20AMDM2NAP1L1NR4A1OAZ1PARP1PLK1POMPPPME1SF1SFRS1SFRS2SFRS7SKP2SMARCB1SMN1SNRNP70SP1TAF1TAF6TAF7TAX1BP1TBPTMF1TNPO3TOP1TOPBP1TP53TRA2BTRAF5TRAF6
Genes (56): AP3D1 BRCA1 BRD4 BTBD1 BTBD2 C1QBP CASP8 CDC20 CEBPA CEBPB CFLAR CPSF4 CREBBP CUL3 DDX11 EIF6 EP300 EP400 FZR1 GPS2 GTF2B HOXC9 KAT2B KDM5C KIF20A MDM2 NAP1L1 NR4A1 OAZ1 PARP1 PLK1 POMP PPME1 RACK1 SF1 SKP2 SMARCB1 SMN1 SNRNP70 SP1 SRSF1 SRSF2 SRSF7 TAF1 TAF6 TAF7 TAX1BP1 TBP TMF1 TNPO3 TOP1 TOPBP1 TP53 TRA2B TRAF5 TRAF6

Column: TOVJ-6-173.nxml--Official_Gene_Symbol
Genes (56): AP3D1 BRCA1 BRD4 BTBD1 BTBD2 C1QBP CASP8 CCHCR1 CDC20 CEBPA CEBPB CFLAR CPSF4 CREBBP CUL3 DDX11 EIF6 EP300 EP400 FZR1 GPS2 GTF2B KAT2B KDM5C KIF20A MDM2 NAP1L1 NR4A1 OAZ1 PARP1 PLK1 POMP PPME1 RACK1 SF1 SKP2 SMARCB1 SMN1 SNRNP70 SP1 SRSF1 SRSF2 SRSF7 TAF1 TAF6 TAF7 TAX1BP1 TBP TMF1 TNPO3 TOP1 TOPBP1 TP53 TRA2B TRAF5 TRAF6
